Gene lists read by software from the paper's tables and supplementary files (Rummagene). Names were converted to human gene symbols, whatever the organism studied; row order is not kept.

Genes (1787): A1BG AASS ABCA9 ABCC1 ABCD4 ABHD17B ABI2 ABL1 ABL2 ACAT2 ACOT2 ACSF2 ACTR5 ACVR2B ACY3 ADA ADAM33 ADAMTS18 ADAMTS6 ADCY3 ADCY6 ADCY9 ADGRF1 ADGRF3 ADGRL1 ADM5 ADNP ADPRM AEBP1 AFAP1L2 AFDN AFF3 AFF4 AGAP4 AGBL3 AGPAT5 AHI1 AHRR AJUBA AKAP12 AKAP13 AKR1B1 AKT2 ALDH5A1 ALDH7A1 ALDH8A1 ALG9 ALKAL2 AMBRA1 AMH AMMECR1L AMOT AMOTL1 ANGPT2 ANKLE2 ANKMY1 ANKRD10 ANKRD11 ANKRD16 ANKRD26 ANKRD28 ANKRD40 ANKS6 ANO8 AP1B1 AP3M2 APCDD1 APOA1 APOLD1 APPBP2 ARAP2 ARGLU1 ARHGAP29 ARHGAP5 ARHGEF10 ARHGEF17 ARHGEF7 ARID1B ARID5B ARIH2 ARL9 ARMC12 ARMCX1 ARMCX2 ARMCX3 ARMCX4 ARMH1 ARPC5L ARPP19 ARPP21 ARRDC2 ARSK ARTN ASAP2 ASCC1 ASMTL ASPHD2 ASS1 ASTN1 ASXL1 ATAT1 ATF5 ATF7IP2 ATG101 ATN1 ATOSA ATP10A ATP11C ATP13A2 ATP5MG ATP8B2 ATPAF2 ATR ATRNL1 ATRX AUTS2 B4GALT6 BAALC BACH2 BANK1 BAZ2A BBX BCAS4 BCAT1 BCCIP BCL11A BCL2L2 BCL6B BCL7A BCLAF3 BCOR BCR BDH2 BEND5 BICD1 BLK BLMH BLNK BMERB1 BMF BMI1 BMP2 BMP2K BMPR1B BMS1 BOD1 BORCS7 BPTF BRF1 BRMS1L BRWD1 BTF3 BTN2A1 BTN2A2 BTNL9 C14orf132 C15orf62 C19orf18 C1QTNF3 C1QTNF4 C1orf54 C2CD3 C3orf52 C8orf33 C8orf58 C9orf85 CA6 CACNA1A CACNB1 CACNB2 CACNB3 CACTIN CALHM6 CALN1 CAMK1D CAMLG CAMTA1 CAND1 CAND2 CAPN11 CAPN14 CAPS CAPSL CARHSP1 CARMIL2 CASD1 CASK CASKIN2 CASP7 CASZ1 CATSPER2 CBFA2T3 CBX2 CCAR1 CCAR2 CCDC102A CCDC106 CCDC107 CCDC154 CCDC50 CCDC78 CCDC81 CCDC85C CCDC88A CCDC9B CCL17 CCN2 CCNB1IP1 CCNC CCNL2 CCNT1 CCNT2 CCT3 CCT8 CD109 CD19 CD200 CD22 CD248 CD2BP2 CD34 CD40 CD53 CD69 CD70 CD72 CD74 CD79A CD79B CD81 CD9 CD99 CDC5L CDH4 CDK14 CDK18 CDK6 CDK9 CDKN2A CDS2 CEACAM21 CEBPG CEL CELF1 CELF6 CELSR2 CEP170 CEP68 CEP70 CEP95 CERS4 CERS6 CFAP251 CFAP410 CFAP44 CFAP97 CHCHD6 CHD2 CHD3 CHD4 CHD9 CHERP CHFR CHIC1 CHML CHPT1 CHST10 CHST11 CIAO3 CIC CIITA CILK1 CIPC CISD3 CLCN7 CLDN12 CLEC14A CLEC2B CLHC1 CLIP2 CLN8 CLPTM1L CLSTN1 CMPK1 CMTM3 CMTM7 CMTM8 CNDP2 CNN3 CNOT2 CNOT3 CNOT6L COBL COL27A1 COL5A1 COLQ COPS7B COQ10A CORO2B CORO6 COX19 CPLANE1 CPNE7 CPSF6 CPT1B CPXM1 CRAMP1 CREB3L4 CREBZF CRIM1 CRMP1 CROCC CRY1 CSH1 CSH2 CSHL1 CSNK1D CSNK1E CSNK2A2 CSPP1 CSRP2 CTC1 CTHRC1 CTNNBIP1 CTNND1 CTPS2 CTTNBP2NL CUL7 CUX1 CYFIP1 CYGB CYP2R1 CYRIA CYTH2 CYTH3 CYTL1 DAB2IP DAGLB DBN1 DCAF13 DCAF16 DCHS1 DCLRE1C DDA1 DDAH2 DDHD1 DDIT4L DDR1 DDX10 DDX31 DDX42 DDX47 DDX5 DDX50 DDX54 DEAF1 DENND11 DENND6B DENR DEPP1 DERL3 DFFA DGKE DGKH DHRS3 DHTKD1 DHX15 DHX30 DIP2B DIP2C DIPK1A DIPK1B DIRAS1 DIS3L2 DISP1 DLG3 DLG4 DLG5 DLGAP4 DLL1 DMAC2L DMAP1 DNAAF9 DNAI4 DNAJC10 DNAJC18 DNAL1 DNHD1 DNLZ DNM1 DNMT3A DNPEP DNTT DOCK7 DOK4 DOP1A DOT1L DPEP1 DPH5 DPH7 DPP7 DPY19L4 DRD2 DROSHA DTNBP1 DTX1 DUSP14 DUSP26 DVL2 DXO DYNC2I1 DYNLT2 DYRK2 EBF1 EBF3 ECHS1 ECM1 EDEM1 EEF1A1 EEF1G EEF2 EFCAB13 EFHC1 EFNA1 EFNA3 EFNA4 EGFL7 EHMT1 EHMT2 EIF1AX EIF2AK3 EIF2AK4 EIF2S3 EIF3D EIF3F EIF3G EIF4A2 EIPR1 ELAVL1 ELFN2 ELK3 ELL3 ELOA EMP2 ENAH ENDOU ENG ENO3 ENTPD4 EPB41L2 EPB41L4A EPHA7 EPHB4 EPM2A EPM2AIP1 ERAP2 ERBB2 ERCC1 ERG ERGIC1 ERI3 ERICH1 ERMARD ERO1B ESYT2 ETS2 ETV5 ETV6 EVC2 EWSR1 EXO5 EXOSC6 EZR FADS1 FADS3 FAIM FAM111B FAM117B FAM120C FAM135A FAM168A FAM171A1 FAM174B FAM184B FAM193A FAM216A FAM219A FAM221A FAM241A FAM3C FAM43A FAM53B FARP1 FBLIM1 FBRSL1 FBXL19 FBXO11 FBXO21 FBXO31 FBXO41 FBXW7 FDFT1 FERMT2 FFAR1 FGD1 FGD6 FHIP2B FHIT FHL1 FIP1L1 FLNB FLT1 FLT3 FLT4 FMNL2 FNBP4 FOXJ3 FOXK2 FOXN3 FOXO1 FOXP1 FOXP4 FPGS FRMD4B FRMD8 FUBP1 FUBP3 FXYD2 FXYD5 FYTTD1 FZD8 GAB1 GAB2 GAL3ST4 GALNT1 GALNT14 GALNT2 GALNT7 GAMT GARIN4 GAS1 GATAD2B GATC GBP4 GCSAM GDF11 GDF9 GEMIN8 GFRA4 GH1 GH2 GIPC3 GJC1 GKAP1 GLB1L3 GLDC GLE1 GLI3 GLS GNA11 GNA12 GNA15 GNAI1 GNAS GNB1L GNB5 GNG7 GNL1 GNPTAB GPALPP1 GPAT4 GPATCH2 GPATCH8 GPC2 GPM6B GPR137B GPR137C GPR173 GPRC5C GPRIN1 GPSM1 GRAMD1A GRAMD1C GRAP GRAPL GRB7 GREM1 GRIK5 GSDMB GSDME GSX1 GTF2IRD1 GTF3A GTF3C5 GTPBP6 GUCY1A1 H2AC15 H2AC17 H2AC7 H2BC12 H2BC5 H2BC9 H3C6 H4C4 H4C5 HACD1 HAUS5 HDAC11 HDIP1 HECTD2 HERC2 HEXD HEY2 HHAT HHEX HHIP HIC2 HINT1 HIVEP2 HLA-DMA HLA-DMB HLA-DOA HLA-DPA1 HLA-DPB1 HLA-DQB1 HMBOX1 HMCES HMG20A HMGB1 HMGN3 HMHB1 HMX1 HNRNPA1 HNRNPC HNRNPD HNRNPDL HNRNPH1 HNRNPU HOMER1 HOOK2 HOXA7 HPS4 HRK HS6ST1 HS6ST2 HSH2D HSPB1 HSPG2 ICOSLG ID3 IDI2 IDUA IFI16 IFT140 IFT22 IFT80 IFT81 IGF2BP3 IGFBP4 IKZF1 IL12A IL17D IL2RA IL3RA IL6ST ILF3 IMPDH2 INF2 INKA1 INO80 INO80C INPP5E INSR INTS1 INTS11 INTS3 INVS IPO7 IQCK IQCN IRAG2 IRF2BP1 IRF2BPL IRGM IRGQ IRX1 IRX2 ISG20 ITGA5 ITGA6 ITIH3 ITPR1 JADE2 JADE3 JCAD JMJD1C JPH1 JUP KAT2A KAT6A KAT6B KATNAL1 KATNIP KAZALD1 KCNA5 KCNK12 KCNK3 KCNMB3 KCNMB4 KCNS3 KCTD15 KCTD3 KDELR1 KDM1A KDM2B KDM4B KDSR KHDC1 KHDC4 KHDRBS1 KHDRBS3 KHNYN KIF16B KIF3A KLC2 KLF12 KLF16 KLF8 KLHDC1 KLHL24 KLHL3 KLHL5 KLHL6 KMT2A KMT2E KMT5B KPNA5 KPNB1 KPTN KRABD4 KRI1 KTN1 L3MBTL4 LAMA3 LAMA5 LAMC1 LARGE1 LARGE2 LAS1L LAT2 LCN10 LCN6 LCN8 LDLRAD4 LEF1 LETM1 LETMD1 LGALS3BP LGR5 LGR6 LHFPL1 LIG4 LIMD1 LIMS2 LIPC LMBR1L LMF1 LNPEP LOC728743 LOXL2 LPAR6 LPIN1 LPP LRCH1 LRP5 LRP6 LRPPRC LRRC39 LRRC3B LRRC70 LRRC8B LRRC8C LSM7 LTK LUC7L LUC7L3 LUZP1 LYG1 LYRM4 LZTR1 LZTS2 MACF1 MACROD1 MACROD2 MADD MAFK MAGED1 MAGED4 MAGED4B MAGI2 MAGI3 MAML2 MAML3 MANEAL MAP1A MAP2K5 MAP4 MAP4K3 MAP4K4 MAP7D3 MAPK11 MAPK8IP3 MAPKBP1 MARCHF5 MARCKSL1 MARK4 MBTD1 MCAM MCCC1 MCFD2 MCM3AP MDK MDM2 MDM4 ME3 MED13L MED14 MED17 MED19 MED28 MEF2A MEF2C MEF2D MEGF8 METTL6 MEX3A MEX3B MEX3C MFSD11 MFSD12 MGAT5B MGMT MIB2 MICALL1 MIER3 MILR1 MIMS1 MIS18BP1 MLLT11 MLXIP MME MMP11 MMP17 MMP28 MN1 MOB3B MOV10 MPRIP MPZL1 MRC1 MRPL19 MRPL4 MRPL45 MRPS25 MRPS6 MRTFB MSH6 MSI2 MSX1 MTA1 MTA3 MTCL1 MTCL2 MTF2 MTG1 MTHFD1L MTUS2 MUC20 MUC4 MUTYH MVB12A MXD4 MXRA7 MYB MYBBP1A MYBPC2 MYCBP2 MYH3 MYL6B MYLIP MYLK MYO10 MYO15B MYO18A MYO18B MYO1B MYO5C MYRIP MZF1 N4BP2 N4BP2L1 N4BP3 NAA10 NAA25 NAB1 NACA NAP1L1 NARS2 NASP NAT9 NAV1 NCALD NCBP2 NCOA3 NDRG4 NDUFA5 NDUFB4 NECTIN2 NEGR1 NEIL1 NEIL2 NEK8 NELFA NEMF NEURL1B NF1 NFYA NGLY1 NHSL1 NIBAN3 NIN NINL NIP7 NIPBL NIPSNAP1 NIPSNAP3B NISCH NKAIN4 NKAPD1 NKD2 NLGN4X NMT2 NOB1 NOL4L NONO NOP53 NPDC1 NPIPB3 NPM1 NPR1 NPY NR2C1 NR3C1 NR4A1 NRBP2 NREP NRIP1 NRM NRN1 NRP1 NRXN2 NRXN3 NSRP1 NSUN2 NSUN4 NT5C3B NT5DC2 NT5E NTHL1 NTN5 NTPCR NUB1 NUDT14 NUDT15 NUDT4 NUFIP1 NUFIP2 NUMA1 NUP153 NUP88 OCIAD1 ODF2 OFD1 OGFOD1 OGT OLA1 OLFML2A OR5P2 OR7A5 ORMDL2 OSBPL10 OSBPL7 OSTM1 OTUD3 OTUD4 P2RX5 P2RY14 P4HA2 PABPN1 PACS2 PACSIN2 PACSIN3 PAG1 PALD1 PALM PALM2AKAP2 PAN3 PAOX PARD3 PARP1 PARP14 PARP15 PARP6 PATZ1 PBLD PBXIP1 PCBP2 PCBP4 PCDH9 PCDHGA1 PCDHGA10 PCDHGA4 PCDHGC3 PCED1A PCLO PCNX2 PCYT1A PDCD5 PDCL PDCL3 PDE4DIP PDE8A PDE8B PDE9A PDGFA PDLIM1 PDS5A PDSS1 PEBP1 PEG10 PELP1 PEMT PEX1 PFKL PFKP PGBD1 PHB1 PHC1 PHF10 PHF11 PHLPP1 PHYKPL PI4KA PIAS2 PICK1 PIGP PIK3C2B PIK3CA PIP4K2B PIP5K1A PITPNM2 PJVK PKD1 PKD2 PKN3 PLA2G15 PLA2G6 PLCH1 PLEKHA5 PLEKHG2 PLEKHG4B PLEKHO1 PLGLB1 PLVAP PLXNA3 PLXNB1 PLXNB2 PLXND1 PM20D2 PMAIP1 PMS1 PNISR PNN PNPLA7 POGZ POLR3D POMP POPDC1 POU2AF1 POU2F1 POU4F1 PPARA PPFIBP1 PPIP5K1 PPM1F PPM1J PPM1K PPP1R16B PPP2R2C PPP3CC PPP4R3B PPP6R2 PRAG1 PRCD PRDM15 PRDM2 PRDX1 PRKCE PRKCI PRKD2 PRKD3 PRKRA PRKRIP1 PRKX PRMT1 PROCA1 PRPF31 PRR5L PRRC2A PRRC2B PRX PRXL2A PSD3 PSMA1 PSMA6 PSME4 PSPC1 PTCD1 PTGDR PTGR2 PTGR3 PTK2 PTK7 PTMA PTOV1 PTP4A3 PTPMT1 PTPRCAP PTPRD PUM1 PURB PWP1 PXDN QRICH2 QRSL1 QSOX2 R3HDM1 RAB12 RAB15 RAB17 RAB34 RAB40B RABEP1 RABEP2 RABGAP1 RABGGTB RACK1 RAD52 RAD54L2 RADIL RAG1 RAG2 RAI1 RAI14 RANBP9 RANGRF RAPGEF3 RAPGEF5 RASA4 RASD1 RASGRP2 RASL10A RASSF1 RASSF8 RB1 RBBP4 RBBP6 RBFA RBM10 RBM15B RBM17 RBM39 RBM4 RBM5 RBM6 RBMS2 RBMS3 RC3H2 RCAN1 RCBTB1 RCBTB2 RCN1 RCN2 RCSD1 RECK REPS1 RER1 RERE RETREG1 REV3L REXO4 RFTN1 RFX5 RFX7 RGL1 RGS12 RGS5 RHOC RHPN1 RIC1 RIMKLB RIPPLY3 RMP64 RNASEH2B RNASET2 RNFT2 RNPS1 ROBO4 RP9 RPAIN RPAP1 RPAP2 RPL10 RPL10A RPL13 RPL13A RPL14 RPL15 RPL17 RPL18 RPL22 RPL27A RPL28 RPL29 RPL3 RPL30 RPL31 RPL35 RPL35A RPL37 RPL37A RPL5 RPL6 RPL7L1 RPL9 RPP40 RPS10 RPS15A RPS16 RPS19 RPS21 RPS25 RPS28 RPS4X RPS7 RPS8 RPS9 RPSA RPTOR RRAS2 RTKN RUBCN RUFY3 RWDD1 RXRB S100A1 S100A13 S100A16 S100Z SACS SAMD4A SAP18 SAPCD1 SATB1 SAV1 SBF1 SBF2 SCAF4 SCAI SCARB1 SCARB2 SCARF1 SCD5 SCHIP1 SCMH1 SCN1B SCN3A SCRIB SCRN2 SDCCAG8 SDK2 SDR39U1 SEC31B SEC61A2 SELENOH SELENOO SEMA6A SEMA6C SENP6 SEPTIN6 SEPTIN9 SERBP1 SERHL2 SERPINE1 SERPINI2 SESTD1 SET SETBP1 SETD2 SETD4 SETD5 SETD7 SETDB2 SETX SF1 SF3B3 SFMBT1 SFPQ SFSWAP SGCE SGSM3 SH2D3C SH2D4B SH3PXD2A SH3RF1 SH3TC1 SHANK3 SHFL SHISA2 SHROOM3 SIDT1 SIN3B SINHCAF SIPA1L2 SKIC3 SLC16A2 SLC17A9 SLC23A1 SLC25A14 SLC25A25 SLC25A29 SLC25A32 SLC25A36 SLC26A1 SLC27A1 SLC27A3 SLC35D1 SLC35E3 SLC35F2 SLC35G2 SLC38A1 SLC38A2 SLC39A10 SLC41A1 SLC41A3 SLC4A11 SLC4A2 SLC4A7 SLC5A3 SLC7A3 SLC7A6 SLC8A1 SLC9A7 SLIT2 SMAD1 SMAD2 SMAD4 SMAD5 SMAGP SMARCA4 SMARCB1 SMARCC1 SMARCC2 SMARCD1 SMARCD2 SMARCE1 SMC6 SMG6 SMIM3 SMURF2 SMYD2 SNAI1 SNAP47 SNAPC4 SNRNP200 SNRNP70 SNRPA SNRPA1 SNRPB2 SNRPE SNRPN SNX2 SNX5 SOCS2 SOCS4 SOCS5 SOCS7 SORBS3 SOX12 SOX4 SOX7 SPANXA1 SPATS2 SPATS2L SPIN1 SPINDOC SPPL2B SPRED1 SPRN SPRY1 SPRY2 SPTAN1 SPTBN1 SRSF10 SRSF11 SRSF3 SSBP2 SSH2 ST3GAL1 ST3GAL3 STAG3 STAP1 STAP2 STARD9 STK24 STK3 STK32B STK36 STK38 STK39 STRBP STS STT3B STX16 STX17 STX4 STYK1 SUGP2 SUN1 SUPT3H SV2A SYMPK SYNCRIP SYNGR1 SYNJ2BP SYT1 SYT11 SYVN1 SZRD1 TAF11 TAF1D TAP2 TAPT1 TARBP1 TARDBP TARS3 TASOR2 TBC1D14 TBC1D16 TBCD TBKBP1 TBL1Y TBXA2R TCAP TCEA2 TCEAL1 TCERG1 TCF12 TCF3 TCF4 TCF7L2 TCFL5 TCL1A TCL1B TELO2 TERF1 TERF2 TESK1 TEX10 TFEB TGIF1 TGIF2 THAP4 THOC2 THSD1 THSD7A THUMPD1 TIA1 TIAL1 TIAM2 TIE1 TIGD1 TIGD7 TIMM9 TIPE1 TLCD5 TLE1 TLE4 TLE5 TMCC1 TMCO4 TMED6 TMEM106A TMEM156 TMEM178A TMEM217 TMEM243 TMEM263 TMEM268 TMEM39B TMEM44 TMEM8B TMOD2 TMPRSS15 TMSB10 TMSB15B TMTC4 TNFRSF10D TNFRSF13C TNFSF4 TNRC6B TOB2 TOP2B TOX TP53BP1 TP53INP1 TPD52 TPM2 TPM4 TPP2 TPST1 TRA2A TRA2B TRABD TRAF3IP2 TRAF4 TRAF5 TRAK1 TRAM2 TRAPPC2 TRIAP1 TRIM2 TRIM38 TRIM44 TRIM72 TRIM73 TRIM74 TRIO TRIP6 TRMT1 TRMT61B TRPM2 TRPT1 TRPV1 TRRAP TSC1 TSPAN13 TSPAN14 TSPAN15 TSPAN3 TSPAN33 TSPAN7 TTBK2 TTC21A TTC28 TTC3 TTC7A TTF1 TTYH2 TUG1 TULP4 TUT4 TXLNB TYSND1 TYW2 U2AF2 UACA UBA7 UBASH3B UBE2D2 UBE2I UBE3A UBFD1 UBQLN4 UBR5 UBXN1 UBXN4 UCKL1 UCN UHRF1 UHRF2 ULK3 ULK4 UMODL1 UNC13B UNK UPF2 UPF3B URB1 URB2 USP11 USP13 USP18 USP22 USP27X USP28 USP34 USP36 USP40 USP51 USP6NL USPL1 UTP14A UTRN UXS1 VAMP5 VANGL2 VASH2 VAV3 VEGFB VEZT VGLL4 VPREB1 VPREB3 VSIG10 WASF1 WASF2 WASHC4 WBP2NL WDPCP WDR13 WDR19 WDR27 WDR49 WDR54 WDR74 WDSUB1 WFS1 WNT9A WT1 XBP1 XIAP XIRP1 XPNPEP2 XPNPEP3 XYLT1 YBEY YBX3 YEATS2 YES1 YLPM1 YPEL1 YTHDF2 YWHAQ YY1 ZBED1 ZBED3 ZBED5 ZBTB10 ZBTB17 ZBTB35 ZBTB46 ZBTB8A ZC3H12B ZC3H12D ZC3H18 ZC4H2 ZCCHC14 ZCCHC7 ZCWPW1 ZDHHC23 ZDHHC8 ZFHX3 ZFP14 ZFP2 ZFP30 ZFP36L1 ZFP36L2 ZFP69B ZFP82 ZFTRAF1 ZFYVE27 ZFYVE9 ZHX2 ZKSCAN8 ZMAT1 ZMAT3 ZMIZ1 ZMYM2 ZMYM4 ZMYND11 ZNF10 ZNF107 ZNF117 ZNF12 ZNF135 ZNF138 ZNF177 ZNF195 ZNF207 ZNF22 ZNF232 ZNF251 ZNF253 ZNF254 ZNF26 ZNF260 ZNF263 ZNF275 ZNF280B ZNF280C ZNF292 ZNF302 ZNF32 ZNF320 ZNF326 ZNF337 ZNF345 ZNF346 ZNF358 ZNF362 ZNF37A ZNF415 ZNF423 ZNF426 ZNF428 ZNF43 ZNF430 ZNF432 ZNF439 ZNF443 ZNF444 ZNF460 ZNF469 ZNF48 ZNF480 ZNF496 ZNF497 ZNF500 ZNF506 ZNF512B ZNF514 ZNF529 ZNF550 ZNF554 ZNF555 ZNF57 ZNF579 ZNF580 ZNF581 ZNF585A ZNF606 ZNF608 ZNF609 ZNF618 ZNF665 ZNF669 ZNF675 ZNF678 ZNF681 ZNF682 ZNF706 ZNF709 ZNF75A ZNF771 ZNF783 ZNF785 ZNF792 ZNF793 ZNF821 ZNF823 ZNF827 ZNF84 ZNF85 ZNF91 ZNF92 ZNF93 ZNRF1 ZRANB2 ZSCAN16 ZSCAN18 ZSCAN2 ZSCAN29 ZSCAN30 ZXDA ZXDB ZZZ3
Column: NIHMS537224-supplement-10.xlsx-Omcomine_Leuk_Signatures-Unnamed_3
Caption: strand of the reference genome (mm9), resulting in a combined average of 40X coverage (**Supplementary Table 1**)

Genes (1785): AACS ABCA13 ABCA5 ABCA7 ABCC1 ABCC6 ABCD1 ABHD2 ABHD5 ABL1 ABR ABTB1 ABTB2 ACAA1 ACAD11 ACAP1 ACAP2 ACIN1 ACLY ACOT11 ACP3 ACP6 ACTA2 ACTC1 ACTG1 ACTN1 ACTN4 ACTR1B ADAM10 ADAM15 ADAM22 ADAM8 ADAM9 ADAMTS14 ADAMTS17 ADCY10 ADCY4 ADD3 ADGRE3 ADGRG3 ADGRL3 AFF2 AFF4 AGO4 AGPAT2 AGPS AGTPBP1 AGTRAP AGXT2 AIFM3 AIG1 AK3 AKAP17A AKTIP ALAS1 ALCAM ALDH3B1 ALDOC ALOX15 ALOX5 ALS2 AMACR AMDHD2 AMER3 AMPD2 AMT AMZ1 ANGPT2 ANKRD10 ANKRD11 ANKRD13A ANKRD13D ANKRD18A ANKRD28 ANKRD33B ANKRD36 ANKRD6 ANO10 ANO7 ANPEP ANXA1 ANXA11 ANXA2R AOPEP AP3S1 APAF1 APC APLF APLN APMAP APOBR APOC2 APP APPL1 AQP6 ARAP1 ARAP3 ARB2A ARF5 ARFGEF1 ARG1 ARGLU1 ARHGAP10 ARHGAP15 ARHGAP18 ARHGAP24 ARHGAP25 ARHGAP26 ARHGAP27 ARHGAP29 ARHGAP33 ARHGAP4 ARHGAP9 ARHGDIA ARHGDIB ARHGEF1 ARID3A ARL8A ARMC5 ARMC7 ARMCX3 ARMH1 ARPC5 ARRB2 ARRDC1 ARSA ARSD ARSJ ASAP1 ASB10 ASB7 ASB9 ASL ASXL1 ATE1 ATF2 ATG16L2 ATG2A ATG3 ATG7 ATP11B ATP13A5 ATP23 ATP2A3 ATP2C1 ATP5MG ATP6AP1 ATP6V0C ATP6V1D ATP8A1 ATP8B4 ATXN1 ATXN10 ATXN2L ATXN7L1 AVL9 AXIN1 AZI2 AZIN1 B3GNT5 B4GALT1 BACE1 BAG4 BAZ2B BBIP1 BBLN BCAS4 BCL10 BCL2A1 BCL2L13 BCL2L15 BCL2L2 BCLAF1 BCLAF3 BCORL1 BDH1 BEX1 BHLHE23 BID BIK BLTP1 BLZF1 BORCS8-MEF2B BPI BRAF BRD8 BRI3 BRICD5 BRWD1 BRWD3 BSPRY BST1 BTBD3 BTBD9 BTG1 BTNL8 C16orf86 C18orf32 C1QTNF9 C1RL C1orf226 C1orf54 C1orf56 C22orf39 C4orf33 C5 C5AR1 C5orf58 C8orf58 CA12 CA4 CAB39L CACNA1D CACNB4 CACUL1 CALCOCO2 CALM1 CALML4 CAMK2G CAMKK2 CAMTA2 CANX CAPN3 CAPN7 CAPZA1 CARD19 CASC3 CASP10 CASP9 CAV2 CBX3 CBX4 CCDC125 CCDC126 CCDC154 CCDC159 CCDC171 CCDC186 CCDC22 CCDC7 CCDC85B CCDC88A CCDC88B CCER1 CCNA1 CCNB1IP1 CCND2 CCNG2 CCNI CCNL1 CCNY CCR3 CCSAP CCT4 CD200R1 CD209 CD33 CD46 CD9 CDADC1 CDC42 CDC50A CDCA7L CDH26 CDK14 CDK15 CDK6 CDK9 CDRT4 CEACAM3 CEACAM4 CEBPA CEBPE CELF2 CELF6 CEP63 CERS6 CFAP119 CFAP58 CFAP74 CFAP92 CFD CFDP1 CFLAR CGGBP1 CGNL1 CHD2 CHD4 CHD7 CHD9 CHDH CHMP2B CHPF2 CHRM5 CHRNA2 CHRNA7 CIBAR1 CIDEB CIITA CILP2 CIRSR CITED2 CITED4 CKAP4 CKLF CLASP1 CLC CLCF1 CLCN7 CLDN12 CLDN19 CLDN9 CLEC12A CLEC12B CLEC16A CLEC5A CLINT1 CLK1 CLTCL1 CLXN CMIP CMTM2 CNIH4 CNN2 CNOT3 CNPY3 CNTFR CNTNAP3 CNTROB COL23A1 COL9A2 COL9A3 COQ2 CORO2A CORO7 COX15 CPA3 CPD CPEB2 CPNE2 CPNE9 CPPED1 CPSF7 CPT1B CPXM1 CR1 CRACDL CRACR2B CREB3L2 CREBZF CRIPT CRISPLD2 CRYAA CSAD CSF1 CSF2RB CSF3R CSGALNACT1 CSNK1G1 CSRP1 CTBP1 CTBS CTDSP1 CTDSPL CTH CTSC CTSD CTTNBP2NL CUEDC1 CUL7 CUTC CUX1 CWC25 CXCL1 CXCR4 CYB5R4 CYBB CYP11A1 CYP2D6 CYP4F12 CYP4F2 CYP4F3 CYP51A1 CYRIB CYSLTR1 CYTL1 CYYR1 DACH1 DAGLB DAPK2 DCTN1 DCUN1D4 DDIT3 DDX17 DDX59 DECR1 DEDD DEF8 DEFA6 DELE1 DENND10 DENND1A DENND1C DENND2B DENND3 DENND5A DGAT1 DGKG DGLUCY DHCR24 DHCR7 DHRS1 DHRSX DHX34 DIAPH2 DIP2A DLEC1 DLG1 DLGAP1 DMXL2 DNAAF11 DNAAF9 DNAH1 DNAJC12 DNAJC13 DNAJC3 DNAJC4 DNASE1L1 DNM2 DOC2B DOCK11 DOCK5 DOK1 DOK3 DOP1B DPEP2 DPP10 DPPA4 DPY19L2 DPY19L3 DR1 DRC1 DRC12 DUSP1 DUSP22 DUSP6 DVL3 DXO DYM DYNC2I2 DYNLT3 DYNLT5 DYSF DZIP1L EAF2 EBP ECD ECSCR EDEM3 EEPD1 EFEMP2 EFHC1 EFHC2 EGFLAM EIF1B EIF2AK2 EIF2S3 EIF3F EIF4E3 EIF4G3 ELL EMB ENPP3 ENTPD1 EPAS1 EPB41L5 EPCIP EPS15L1 EPX ERCC6 EREG ERG ERICH1 ERLIN1 ERMP1 ERO1A ESCO1 ETS2 ETV6 EVA1B EVI2B EXOC7 EXOSC4 F11R F12 F5 F8 FAM107B FAM13B FAM219B FAM234A FAM53C FAM8A1 FAM91A1 FARS2 FBLN1 FBN1 FBXL12 FBXL13 FBXW5 FCAR FCER1A FCGR1A FCHSD2 FEM1C FERMT3 FES FEZ2 FGD4 FGFR1 FHIP1B FHL3 FKBP1A FKBP7 FKBP9 FLNA FLOT1 FLT1 FMNL1 FNDC3A FNIP1 FOSL1 FOSL2 FOXJ2 FOXN2 FOXP1 FPR1 FRAT1 FRMD3 FRMD4B FRMD5 FRMPD4 FSD1L FSTL3 FUBP1 FUT4 FUT6 FXR1 FXYD2 G6PD GAB2 GADD45A GALNS GALNT1 GALNT14 GALNT3 GAPDH GAS2 GATA2 GBA1 GBE1 GCNT7 GCSAML GDI1 GFI1 GFOD1 GGT1 GGTA1 GGTLC1 GHDC GHRL GIT2 GJB6 GLA GLRX2 GLUL GMCL2 GMFB GMIP GML GNA14 GNAI2 GNAI3 GNAQ GNG2 GNPTAB GOLGA2 GOLGA8A GOLGA8G GOLGB1 GORAB GPATCH2L GPD2 GPI GPR27 GPR6 GPSM3 GPX3 GRAMD1A GRAMD1B GRB10 GRID2 GRIK5 GRIN1 GRIPAP1 GRK2 GRK5 GRK6 GSDMD GSK3B GSN GTF2IRD2 GXYLT2 GYS1 GZF1 H1-10 H1-2 H1-3 H1-4 H1-5 H2AC13 H2AC14 H2AC16 H2AC17 H2AC18 H2AC19 H2AC4 H2AC7 H2AC8 H2BC12 H2BC17 H2BC21 H2BC5 H2BC9 H3-3A H3-3B H3C1 H3C3 H3C4 H3C7 H3C8 H4C14 H4C2 H4C5 H4C8 H6PD HACD4 HAL HCAR3 HCRTR1 HDAC4 HDC HDLBP HECA HECW2 HELQ HERC3 HERC4 HGS HGSNAT HHEX HIP1 HIPK1 HIPK2 HLX HMGB2 HMGN2 HNRNPH2 HNRNPLL HNRNPU HOMER3 HPGD HPGDS HRH4 HS1BP3 HSD17B11 HSH2D HSPA1L HSPA4L HSPBAP1 HSPG2 HTR4 HYAL3 HYCC2 HYI ICA1 ICA1L ICAM3 IDI1 IFNGR1 IFRD1 IFT20 IFT57 IFT88 IGFBP2 IGSF10 IGSF3 IKZF4 IL17RB IL18 IL18BP IL1R1 IL1R2 IL1RAP IL33R IL3RA IL4 IL5RA IMPACT INAVA ING1 ING2 INHBA INKA2 INO80E INPP1 INPP5A INPP5D INTS4 IRAG2 IRAK3 IRF2BP2 IRS2 ITGA8 ITGA9 ITGAM ITGB8 ITPK1 ITPRID2 ITPRIP ITSN2 IVNS1ABP JAG1 JAK2 JDP2 JMJD6 JMJD7-PLA2G4B JOSD2 JUND KANSL1L KANSL3 KAT5 KATNIP KAZN KBTBD11 KBTBD7 KCNAB2 KCNK5 KCNK7 KCTD13 KCTD15 KDELR1 KDM1B KDM4B KDM5B KDM5C KDM6A KDM6B KHDC4 KIAA1217 KIAA1755 KIF13A KIF1B KIF21B KIF27 KIF5B KLF2 KLF5 KLF6 KLF7 KLHL36 KLHL42 KLK3 KLK4 KMT5A KRAS KRT17 KRT78 KRT8 KRTAP8-1 KSR1 KY L3MBTL1 LAMB2 LAMP2 LAMTOR3 LAMTOR5 LAPTM4B LAPTM5 LARP4B LATS2 LCE1E LCP2 LETM2 LGALS12 LILRA2 LIN7A LINGO3 LMO4 LOC728743 LOXHD1 LOXL1 LOXL3 LPAR2 LPCAT2 LPGAT1 LRCH4 LRFN1 LRG1 LRMDA LRP3 LRPAP1 LRRC28 LRRC34 LRRC4 LRRC70 LRRC75B LRRFIP1 LRRFIP2 LRRK1 LRSAM1 LRWD1 LSMEM1 LST1 LTB4R LY75 LYPLA1 LYRM1 LYST LZTR1 LZTS2 M1AP MACF1 MAG MAGEC1 MAMDC2 MANBA MANSC1 MAP1LC3A MAP3K11 MAP3K2 MAPK3 MAPK8IP3 MAPKAPK2 MARCKS MARK2 MARK4 MAT2A MATN2 MATN4 MAVS MAX MBD6 MBNL1 MBOAT1 MBOAT7 MCHR2 MCL1 MCM9 MCRIP1 MCTP1 MCTP2 MCU MECOM MED12L MED13L MED30 MED7 MEDAG MEGF6 MEGF9 MEMO1 MESD MEX3C MFAP3L MGAM MGAT4A MGLL MGRN1 MGST1 MIA2 MICAL1 MID1IP1 MIDN MIER1 MIS18BP1 MKNK1 MLLT10 MME MMEL1 MMGT1 MMP15 MMP24 MMRN2 MNMIP1 MORF4L2 MPG MPP7 MPPE1 MPST MPZ MROH1 MROH6 MROH7 MRTFA MS4A2 MSRA MSRB3 MTARC1 MTARC2 MTF1 MTF2 MTRF1L MTX1 MVB12B MVK MXD1 MYADM MYB MYBPC1 MYH9 MYL11 MYL6 MYNN MYO15B MYO18A MYO1F MYO5A MYO7B MYO9B MYOF MYSM1 N4BP2L2 NAALADL1 NACA NADK NADSYN1 NAMPT NAP1L1 NBEAL2 NBN NBPF1 NCBP3 NCF1 NCF4 NCOA1 NCOR1 NCSTN NDEL1 NDFIP2 NDRG1 NEB NECAP1 NEDD4 NET1 NF1 NFAM1 NFIC NFIL3 NFKBID NFU1 NFYA NFYC NHLRC3 NIN NINJ1 NIPAL2 NIT1 NIT2 NLGN2 NLRP9 NLRX1 NMD3 NME8 NMI NOCT NOD1 NOL4L NOS1AP NOTCH1 NPAS3 NPEPL1 NPEPPS NR2F1 NR4A3 NRBP1 NRM NSD3 NSUN4 NSUN5 NT5C2 NTNG2 NTPCR NTRK1 NUDT3 NUMB NUP214 NXF1 NXF2 NXF3 OCIAD1 OCRL OFD1 OGFRL1 OGG1 OGN OGT OLR1 ONECUT2 OPLAH OR2A4 OR7E24 ORAI1 ORAI2 OS9 OSBPL1A OSBPL2 OSBPL5 OSBPL8 OSBPL9 OSCAR OSER1 OSGEP OSGIN2 OSM OSTF1 OXER1 P2RX1 P2RY2 P4HA1 P4HTM PABPC1L PABPN1 PADI4 PAK2 PAM16 PAPSS1 PAQR7 PARD6A PARL PARP16 PARP6 PARP8 PARVG PAXBP1 PBDC1 PBX3 PCBP2 PCBP3 PCF11 PCGF3 PCMTD1 PCNX1 PCP2 PDCD6IP PDE4D PDE6H PDE7B PDHA1 PDK3 PDLIM2 PDLIM5 PDLIM7 PDXK PDZD8 PEF1 PELO PGAP6 PGP PHACTR1 PHACTR2 PHC3 PHF1 PHF20 PHF20L1 PHF21A PHIP PHKA2 PHKG2 PHLPP1 PHTF1 PI3 PI4K2B PIAS1 PIEZO2 PIGA PIGK PIGU PIGX PIGZ PIK3C3 PIK3CB PIK3R6 PIKFYVE PILRA PILRB PIP4P1 PIP4P2 PITPNM1 PIWIL4 PJA2 PKD2 PLAGL1 PLAGL2 PLAU PLAUR PLCB2 PLCB4 PLCXD1 PLD1 PLEKHA4 PLEKHG3 PLEKHM3 PLIN5 PLK3 PLPP3 PLPPR2 PLPPR3 PLXNC1 PMFBP1 PML PMM1 PNKP PNLDC1 PNN PNPLA2 POFUT2 POLB POLE POLI POM121L12 PPA2 PPARA PPFIA4 PPM1H PPP1R11 PPP1R12A PPP1R18 PPP1R1B PPP1R21 PPP1R26 PPP1R35 PPP1R3D PPP2R3B PPP2R5A PPP3CA PPP4C PPP4R1 PPP5C PRAC2 PRAM1 PREX1 PRKAA1 PRKCD PRKCSH PRKCZ PRMT2IP PRMT9 PROCA1 PROK2 PROM2 PRPSAP1 PRR13 PRR14 PRRG4 PRSS3 PRSS33 PRSS36 PSG3 PSG4 PSG6 PSG7 PSIP1 PSMB7 PSMD7 PSTPIP1 PSTPIP2 PTBP3 PTEN PTGER3 PTGR3 PTGS2 PTH2R PTP4A1 PTP4A3 PTPN12 PTPN18 PTPN22 PTPN23 PTPN6 PTPN7 PTPRD PWWP2B PXK PYGL QKI QSOX1 QTGAL QTMAN R3HDM2 RAB11B RAB11FIP1 RAB13 RAB21 RAB24 RAB27A RAB2A RAB31 RAB32 RAB33A RAB34 RAB37 RAB38 RAB3D RAB40A RAB40C RAB4A RAB5B RAB5IF RAB7A RAC2 RALB RALGPS2 RARRES2 RASAL2 RASAL3 RASGRP2 RASGRP4 RASSF1 RBCK1 RBKS RBM11 RBM25 RBM33 RBM39 RBM7 RBPJ RBSN RCHY1 RCOR1 RDH16 RECQL5 RELCH RELT RENBP RERE REST REV3L RFFL RFLNB RFNG RFX3 RGCC RGL2 RGL4 RGPD5 RGS11 RGS14 RGS19 RGS4 RHEB RHEX RHOA RHOB RHOT2 RHOU RIC1 RIIAD1 RILPL1 RIOK3 RIPK3 RIT1 RLIM RMC1 RMDN1 RMND1 RNASEH2C RNASET2 RND2 RNF13 RNF130 RNF141 RNF144A RNF145 RNF166 RNF19B RNF217 RNF24 RNF40 ROCK1 ROGDI ROPN1L RP2 RPGR RPH3AL RPL14 RPL17 RPL18 RPL23A RPL27A RPL31 RPL37A RPL38 RPS10 RPS11 RPS19 RPS27L RPS6KA2 RRAGC RRAGD RSBN1 RSKR RSPH3 RTF2 RTN2 RTN3 RUNX1 RXFP1 RYR3 SAMD10 SAMD4B SAR1A SAT1 SCAF1 SCAMP1 SCAP SCCPDH SCD SCGB3A1 SCMH1 SCN10A SCN5A SCN9A SDCCAG8 SDF2 SEC16B SEC23A SEC31A SEC61A2 SEPTIN5 SERF2 SERINC3 SERPINB1 SERPINB12 SERTAD4 SESN2 SESTD1 SF1 SF3B1 SFRP1 SFT2D1 SFTPC SFXN5 SH2D3C SH3BP2 SH3GL1 SHB SHKBP1 SIGLEC10 SIGLEC8 SIPA1 SIRPA SIRPB1 SIRT2 SIRT3 SKAP2 SKIC2 SLC10A3 SLC10A7 SLC11A1 SLC12A1 SLC12A2 SLC12A4 SLC12A6 SLC15A2 SLC16A5 SLC17A9 SLC18A2 SLC19A1 SLC22A15 SLC24A3 SLC25A14 SLC25A29 SLC25A36 SLC25A51 SLC26A2 SLC26A6 SLC26A8 SLC27A2 SLC28A3 SLC2A5 SLC34A3 SLC35D2 SLC35E3 SLC35F5 SLC35H1 SLC36A4 SLC39A11 SLC44A1 SLC44A2 SLC45A3 SLC45A4 SLC49A4 SLC51A SLC5A2 SLC67A1 SLC6A19 SLC6A6 SLC75A1 SLC7A8 SLC8B1 SLCO3A1 SLF2 SLFN12 SLFN13 SLPI SMAD6 SMC5 SMCHD1 SMIM24 SMIM3 SMIM8 SMPD2 SMYD3 SNAP25 SNAPC2 SNRK SNRNP48 SNTB1 SNTB2 SNX14 SNX18 SNX20 SOCS2 SOD3 SORCS2 SORL1 SORT1 SOS2 SOX12 SPACA6 SPAG1 SPAG9 SPATA20 SPATA24 SPATA2L SPATA4 SPATA6 SPG11 SPG21 SPI1 SPIDR SPIN1 SPIN4 SPINT2 SPIRE1 SPN SPNS2 SPNS3 SPOPL SPRR1B SPRR4 SPRY2 SPSB3 SPTAN1 SPTBN1 SQLE SQSTM1 SRBD1 SREBF2 SRGN SRPK1 SRPK2 SSH2 SSH3 SSTR3 SSX4 ST3GAL3 ST3GAL4 ST3GAL6 ST6GALNAC2 STAC3 STAR STARD4 STAU2 STBD1 STING1 STK17B STK26 STK33 STK38L STK4 STON1 STON2 STOX2 STT3B STX16 STX3 STX4 STXBP2 STXBP3 STXBP5 STXBP6 STYXL1 SUCNR1 SULT1B1 SULT1C2 SUOX SUPT20H SUPT6H SV2A SV2C SVIL SVIP SVOPL SYNE1 SYNE2 SYNJ2 SYPL1 SYTL1 SYTL3 SZRD1 TACSTD2 TAF12 TAF13 TAGAP TAGLN2 TANC1 TANK TAOK3 TAPBP TAPT1 TARP TAS2R1 TATDN2 TBC1D1 TBC1D10B TBC1D10C TBC1D26 TBC1D2B TBC1D3F TBC1D9B TBCD TBKBP1 TCEAL1 TCEAL4 TCF7L2 TCIRG1 TCTA TEAD2 TENT5A TEPSIN TESK2 TESMIN TET2 TEX30 TFAP2E TFE3 TFF3 TGFA TGFB1 TGM5 TGOLN2 THBS3 THBS4 THRA THYN1 TIE1 TIMP2 TKT TLE3 TLE4 TM6SF1 TM7SF3 TMC4 TMC8 TMCC1 TMCC3 TMED5 TMEM107 TMEM120A TMEM121 TMEM151B TMEM164 TMEM170A TMEM179B TMEM184B TMEM216 TMEM217 TMEM219 TMEM229B TMEM234 TMEM252 TMEM266 TMEM273 TMEM38A TMEM44 TMEM45A TMEM52B TMEM63A TMEM71 TMEM72 TMEM87A TMEM91 TMEM92 TMEM94 TMPRSS6 TMUB2 TMX4 TNFRSF10C TNFSF11 TNK2 TNRC18 TOB1 TOM1L1 TOX4 TP53BP1 TP53I11 TPD52L2 TPGS2 TPI1 TPM3 TPP1 TPSAB1 TPSB2 TPT1 TRA2A TRABD TRAPPC6A TREM1 TREM2 TRERF1 TRIM51 TRIO TRIOBP TRIQK TRPC4AP TRPM2 TRPM6 TRUB1 TSC22D3 TSC22D4 TSGA10 TSNARE1 TSPAN16 TSPAN2 TSPAN32 TTC14 TTC17 TTC38 TTC39C TTLL3 TTN TUBA1A TUBA4A TUBGCP6 TUT4 TXN TYK2 UBA5 UBA6 UBE2B UBE2D4 UBE2W UBL3 UBR4 UBR5 UBTD1 UBXN2B UEVLD UGP2 UNC119 UNC13D UNC45A UNC5B USF3 USP10 USP4 USP48 VAMP1 VAMP2 VAMP3 VASP VAT1 VAV3 VEGFA VEZF1 VILL VIT VPS13A VPS18 VPS26B VPS37A VPS53 VPS54 VPS8 VSIG10 VSIR VSTM1 VSTM4 VXN WAS WASHC4 WDFY1 WDR47 WDR87 WIPF1 WRAP73 WT1 WWTR1 XKR8 XRCC1 XRRA1 XYLT1 YPEL5 YWHAH YWHAZ ZBTB18 ZBTB37 ZBTB44 ZBTB47 ZBTB48 ZBTB7B ZC3H12C ZC3H3 ZCCHC2 ZCRB1 ZCWPW1 ZDHHC13 ZDHHC18 ZDHHC2 ZDHHC21 ZDHHC23 ZDHHC9 ZFAND2B ZFAND3 ZFAND5 ZFC3H1 ZFP92 ZFPL1 ZFR ZFX ZFYVE16 ZG16B ZMAT1 ZMYM2 ZMYM4 ZNF107 ZNF117 ZNF12 ZNF141 ZNF169 ZNF184 ZNF207 ZNF230 ZNF254 ZNF274 ZNF280A ZNF281 ZNF316 ZNF33A ZNF34 ZNF395 ZNF44 ZNF443 ZNF467 ZNF493 ZNF512B ZNF552 ZNF580 ZNF586 ZNF669 ZNF695 ZNF710 ZNF746 ZNF787 ZNF789 ZNF839 ZNF843 ZNF93 ZRANB1 ZSCAN9 ZSWIM8 ZXDC ZYX
Column: NIHMS537224-supplement-10.xlsx-Omcomine_Leuk_Signatures-Unnamed_4
Caption: strand of the reference genome (mm9), resulting in a combined average of 40X coverage (**Supplementary Table 1**)

Paper: PMC3920905 (part 3 of 5)
